Gene lists read by software from the paper's tables and supplementary files (Rummagene). Names were converted to human gene symbols, whatever the organism studied; row order is not kept.

Genes (6): EGF EPO FGF7 HBEGF HGF TFF3
Column: v1.xml-Table_1-Unnamed_0

Paper: PMC3635039
